Source: Rummagene, which extracts columns of genes from supplementary tables. Genes are given as human symbols even where the study used another organism, and not in the table's order.

Genes (85): ADAM8, AIRIM, ALPK1, ALS2CL, AMT, AP4E1, APTX, ASIC3, ATAD2, BACE1, BIRC5, BMP1, C1orf159, CCDC142, CD1E, CELF1, CERS4, CLCN6, CUL7, CYB561, CYP2R1, DNAH1, DYRK1B, ELP4, FAM114A2, FTSJ1, GORASP1, HDAC8, HECTD1, HSPBP1, IMPA1, L3MBTL1, LAIR1, LARGE2, LARP4, LGALS9B, METTL26, MMAB, MPV17, MT1E, MTFR1L, MYO15B, NAGPA, NKIRAS2, NME6, NR1H2, ORC3, PANK4, PHF20L1, PMS2, PPP1R12B, PPP6R3, PROCA1, PSIP1, PSMD2, RAD51C, RIC3, RICTOR, RPS6KA4, S100PBP, SECISBP2, SETD5, SETDB1, SH3TC1, SLC25A39, SLC29A2, SLC35B1, SLC66A2, SPAG7, SPSB2, TECR, TGFA, TIMM17B, TMEM106A, TMEM218, TNFRSF25, TRIM8, U2AF1L4, USP19, WDR45, WDR75, ZNF286A, ZNF461, ZNF467, ZNF717
Column: Table3.XLS-A3SS-GeneID; Table3.XLS-A3SS-geneSymbol
Caption: Click here for additional data file

Genes (49): ALG9, ALMS1, ASGR2, ASPSCR1, BTAF1, CAMK2G, CARD8, CASK, CD1D, CEP164, CHTF18, CPT2, CREB3L4, DOK3, EPB41L2, EPOR, FAM219A, FAXDC2, GOLGB1, GSTZ1, HDAC9, HMOX2, IFI27L1, IL32, ING4, KLHDC4, LIG1, MAP4, MGME1, MRPL11, MRRF, MX2, N4BP2L2, NUDT1, PAQR6, PFKM, PIDD1, PTCH1, R3HDM1, RABGAP1L, SYTL3, TCF3, TMEM218, TTLL4, ULK3, USP32, WDR26, ZNF37A, ZNF862
Column: Table3.XLS-A5SS-GeneID; Table3.XLS-A5SS-geneSymbol
Caption: Click here for additional data file

Genes (74): ABCC1, ACY1, ADCY4, ANKRD36, ATOSA, ATP6V0A1, ATXN2, ATXN3, BICRAL, CAMK2D, CAPN10, CLEC7A, COLGALT2, CTBP2, CTNND1, CUL7, CYRIB, DHDDS, DNAJA2, DPP8, FAM228B, FASTK, FGR, FLVCR2, FYB1, GOLGA8B, GPHN, GSN, GTPBP10, HACL1, INO80, INTS8, KANSL1, MCCC1, MGAM, MIGA1, MSRA, MTHFSD, N4BP2L1, N4BP2L2, NF1, NME6, NOL4L, NPIPA1, OBSCN, ODF2, PCNX1, PLB1, POGZ, POLR1C, POLR3A, POMT1, RAD51D, RESF1, RPAIN, RSKR, SAXO6, SCMH1, SHOC2, SIN3A, SLC35E3, SLC37A3, SRSF4, STK17B, TANGO2, TLR10, TRMT61B, TULP3, UBE3A, UXS1, VPS33A, YEATS2, ZNF266, ZNF276
Column: Table3.XLS-MXE-GeneID; Table3.XLS-MXE-geneSymbol
Caption: Click here for additional data file

Genes (43): AMT, ATG16L1, ATP5MC1, CCDC14, CD72, COQ8B, CTPS1, DLG1, DPY19L3, DUS3L, EIF3G, FAN1, FMNL1, GALE, HAUS5, HLA-A, HMG20B, HTRA2, ING4, IRF5, MARS1, MDP1, MPPE1, NEMF, NPRL2, NUP54, PSMB4, RAD52, RASGRP4, RIPOR1, RMC1, RNPC3, RPS2, SLAIN2, SPG7, TLE2, TMEM218, TRMT6, TTC31, U2AF1L4, UNC13D, WDR13, WDR45
Column: Table3.XLS-RI-GeneID; Table3.XLS-RI-geneSymbol
Caption: Click here for additional data file

Genes (445): ABCA1, ACCS, ACER3, ACYP2, ADAMTS10, AFMID, AGO3, AGPAT4, ALDH8A1, ALDOC, ALG13, ANAPC16, ANKMY1, ANKRD17, ANKRD46, ANKRD49, ANKRD55, APOBEC3B, APTX, ARHGEF12, ARID2, ARL1, ARMC10, ARNT, ASAP2, ASGR2, ASPH, ATOSA, ATP8B4, ATRIP, ATXN2, BBC3, BCL2L11, BFAR, BIN1, BIRC5, BRAF, BTBD3, C1QA, C21orf58, CABIN1, CAD, CAMK2D, CAMKK1, CAPN12, CAPN15, CAPRIN2, CARD8, CBX6, CCDC66, CCDC91, CDAN1, CDK10, CDK16, CDK8, CEP192, CEP290, CES4A, CFAP44, CHD9, CLASP1, CLDND1, COA1, COG8, COQ6, CREB1, CRYZ, CTNND1, CTRL, CUL4B, CXorf38, CXorf65, CYBC1, DAGLB, DBF4, DCAF6, DCLRE1C, DCP1A, DCUN1D4, DDX60L, DHX58, DICER1, DMTN, DMXL2, DNAJB14, DNHD1, DPEP2, DPP8, DRAM2, DUS2, EEF1AKMT1, EFCAB14, ELF4, ELL2, ELMO3, ENO3, EPB41L2, EPOR, ERCC6, EXO5, FAM107B, FAM114A2, FAM219B, FAM228B, FANCA, FANCD2, FBXO28, FBXO5, FCGRT, FGD4, FIRRM, FNDC3A, FYB1, GALNT7, GAPVD1, GBA2, GBF1, GDE1, GFM2, GORASP1, GOSR2, GPR141, GPR157, GRN, GSTZ1, GUF1, GUSB, HACL1, HDAC8, HIPK1, HMOX2, HP, HPS5, IFNGR1, IFNLR1, IFT52, IGF2BP2, IKBIP, IKZF5, IL6ST, INTS9, IP6K2, IQCB1, IRAK4, IRF3, ISOC2, ITPRIPL1, ITSN2, IZUMO4, KANSL2, KANSL3, KCTD9, KDM6A, KDM7A, KIAA0232, KIAA1958, KIF13B, KIFBP, LAIR1, LARP4, LDLR, LETMD1, LGALS9, LIN9, LLGL2, LMTK1, LONRF3, LOXHD1, LOXL2, LRCH3, LRP8, LRRC14, LRRC23, LRRC42, LTO1, LYRM1, MACF1, MAP3K8, MASTL, MBD2, MCCC1, MCTP1, MCTP2, MCU, MESD, METTL23, MFF, MFSD6, MGAM, MGAT1, MGRN1, MICAL1, MIDEAS, MIMS1, MKRN2, MKS1, MMAB, MPHOSPH9, MRE11, MRM1, MRNIP, MROH6, MSANTD7, MSMO1, MT1E, MT1X, MTERF4, MTHFSD, MTRR, MYEF2, MYO15B, MYO19, NAB1, NARS2, NBPF8, NCOR2, NDOR1, NDUFA3, NEDD8, NEIL1, NEMF, NFS1, NIPA2, NMRK1, NNT, NQO2, NRM, NTAQ1, NUP155, PABPC1L, PAK4, PANK4, PAPOLA, PARG, PARL, PARP15, PATL2, PBRM1, PCBP3, PCED1B, PCK2, PCNX1, PCSK5, PDIA5, PDPR, PEAK1, PER1, PFKM, PHYKPL, PIGG, PISD, PKD2, PKIA, PKIG, PLA2G6, PLAUR, PLEKHA3, PLEKHB2, POC5, POGZ, POLI, POLL, POLR1C, POLR2D, POLR3D, POLR3E, POLR3GL, POMT1, PPCDC, PPP2R3B, PRDM2, PRH1, PRKAR1A, PRORP, PROSER1, PRPF39, PRR14L, PTCH1, PTPN2, PTPN23, PTPRS, QDPR, QTRT2, R3HDM1, RAB3A, RAD51C, RALGAPA2, RBM12B, RBM23, RBMS2, RCBTB2, RCHY1, RCOR1, RERE, RFWD3, RIPOR2, RNF111, RNF121, RNMT, RO60, RPP38, RWDD4, S100A13, S100A6, SAMD9L, SCAP, SCMH1, SCML4, SESTD1, SETD5, SF1, SFI1, SGMS1, SGMS2, SH2B1, SH2B2, SHISAL2A, SIMC1, SIPA1L1, SIRT2, SKP2, SLC15A2, SLC16A6, SLC22A15, SLC22A4, SLC25A10, SLC29A3, SLC2A8, SLC35E2B, SLC36A4, SLC37A3, SLC43A1, SLC7A7, SLC9B2, SLFN11, SLMAP, SMARCD1, SNRNP70, SNX25, SOS1, SP3, SPAST, SPATS2, SPOP, SRP9, SRPK2, SRSF1, SRSF11, SRSF7, STARD4, STAU1, STAU2, STK36, SUGP2, SULT1B1, SUSD1, SYCP2, SYNJ2BP, SYTL3, TAF2, TAMM41, TANGO2, TARBP2, TASOR, TASOR2, TBCEL, TBL1XR1, TCEA3, TCF3, TCP11L2, TDRD7, TEDC1, TLK2, TM2D1, TMBIM6, TMEM107, TMEM14B, TMEM218, TNFRSF25, TNPO2, TOM1L2, TOMM34, TOMM40L, TOP3B, TPCN1, TREX2, TRIM41, TRIM59, TRMT2B, TRNT1, TSLIG1, TTC21B, TTC3, TTI1, TUG1, TULP3, U2AF1L4, UBE3A, UBFD1, UIMC1, UNC5CL, VDR, VPS13B, VPS29, VPS8, WASHC4, WBP1, WDR27, WDR47, WDR59, WHR1, XIAP, XRRA1, ZBTB17, ZC3H4, ZFAND4, ZFYVE1, ZFYVE16, ZHX1, ZKSCAN3, ZMYM5, ZMYND8, ZNF100, ZNF17, ZNF180, ZNF182, ZNF195, ZNF211, ZNF280D, ZNF384, ZNF417, ZNF586, ZNF611, ZNF619, ZNF664, ZNF692, ZNF707, ZNF71, ZNF789, ZNF808, ZNF81, ZNF862, ZNF92, ZSCAN32, ZSCAN9
Column: Table3.XLS-SE-GeneID
Caption: Click here for additional data file

Genes (446): ABCA1, ACCS, ACER3, ACYP2, ADAMTS10, AFMID, AGO3, AGPAT4, ALDH8A1, ALDOC, ALG13, ANAPC16, ANKMY1, ANKRD17, ANKRD46, ANKRD49, ANKRD55, APOBEC3B, APTX, ARHGEF12, ARID2, ARL1, ARMC10, ARNT, ASAP2, ASB3, ASGR2, ASPH, ATOSA, ATP8B4, ATRIP, ATXN2, BBC3, BCL2L11, BFAR, BIN1, BIRC5, BRAF, BTBD3, C1QA, C21orf58, CABIN1, CAD, CAMK2D, CAMKK1, CAPN12, CAPN15, CAPRIN2, CARD8, CBX6, CCDC66, CCDC91, CDAN1, CDK10, CDK16, CDK8, CEP192, CEP290, CES4A, CFAP44, CHD9, CLASP1, CLDND1, COA1, COG8, COQ6, CREB1, CRYZ, CTNND1, CTRL, CUL4B, CXorf38, CXorf65, CYBC1, DAGLB, DBF4, DCAF6, DCLRE1C, DCP1A, DCUN1D4, DDX60L, DHX58, DICER1, DMTN, DMXL2, DNAJB14, DNHD1, DPEP2, DPP8, DRAM2, DUS2, EEF1AKMT1, EFCAB14, ELF4, ELL2, ELMO3, ENO3, EPB41L2, EPOR, ERCC6, EXO5, FAM107B, FAM114A2, FAM219B, FAM228B, FANCA, FANCD2, FBXO28, FBXO5, FCGRT, FGD4, FIRRM, FNDC3A, FYB1, GALNT7, GAPVD1, GBA2, GBF1, GDE1, GFM2, GORASP1, GOSR2, GPR141, GPR157, GRN, GSTZ1, GUF1, GUSB, HACL1, HDAC8, HIPK1, HMOX2, HP, HPS5, HSPA14, IFNGR1, IFNLR1, IFT52, IGF2BP2, IKBIP, IKZF5, IL6ST, INTS9, IP6K2, IQCB1, IRAK4, IRF3, ISOC2, ITPRIPL1, ITSN2, IZUMO4, KANSL2, KANSL3, KCTD9, KDM6A, KDM7A, KIAA0232, KIAA1958, KIF13B, KIFBP, LAIR1, LARP4, LDLR, LETMD1, LGALS9, LIN9, LLGL2, LMTK1, LONRF3, LOXHD1, LOXL2, LRCH3, LRP8, LRRC14, LRRC23, LRRC42, LTO1, LYRM1, MACF1, MAP3K8, MASTL, MBD2, MCCC1, MCTP1, MCTP2, MCU, MESD, METTL23, MFF, MFSD6, MGAM, MGAT1, MGRN1, MICAL1, MIDEAS, MIMS1, MKRN2, MKS1, MMAB, MPHOSPH9, MRE11, MRM1, MRNIP, MROH6, MSMO1, MT1E, MT1X, MTERF4, MTHFSD, MTRR, MYEF2, MYO15B, MYO19, NAB1, NARS2, NBPF8, NCOR2, NDOR1, NDUFA3, NEDD8, NEIL1, NEMF, NFS1, NIPA2, NMRK1, NNT, NQO2, NRM, NTAQ1, NUP155, PABPC1L, PAK4, PANK4, PAPOLA, PARG, PARL, PARP15, PATL2, PBRM1, PCBP3, PCED1B, PCK2, PCNX1, PCSK5, PDIA5, PDPR, PEAK1, PER1, PFKM, PHYKPL, PIGG, PISD, PKD2, PKIA, PKIG, PLA2G6, PLAUR, PLEKHA3, PLEKHB2, POC5, POGZ, POLI, POLL, POLR1C, POLR2D, POLR3D, POLR3E, POLR3GL, POMT1, PPCDC, PPP2R3B, PRDM2, PRH1, PRKAR1A, PRORP, PROSER1, PRPF39, PRR14L, PTCH1, PTPN2, PTPN23, PTPRS, QDPR, QTRT2, R3HDM1, RAB3A, RAD51C, RALGAPA2, RBM12B, RBM23, RBMS2, RCBTB2, RCHY1, RCOR1, RERE, RFWD3, RIPOR2, RNF111, RNF121, RNMT, RO60, RPP38, RWDD4, S100A13, S100A6, SAMD9L, SCAP, SCMH1, SCML4, SESTD1, SETD5, SF1, SFI1, SGMS1, SGMS2, SH2B1, SH2B2, SHISAL2A, SIMC1, SIPA1L1, SIRT2, SKP2, SLC15A2, SLC16A6, SLC22A15, SLC22A4, SLC25A10, SLC29A3, SLC2A8, SLC35E2B, SLC36A4, SLC37A3, SLC43A1, SLC7A7, SLC9B2, SLFN11, SLMAP, SMARCD1, SNRNP70, SNX25, SOS1, SP3, SPAST, SPATS2, SPOP, SRP9, SRPK2, SRSF1, SRSF11, SRSF7, STARD4, STAU1, STAU2, STK36, SUGP2, SULT1B1, SUSD1, SYCP2, SYNJ2BP, SYTL3, TAF2, TAMM41, TANGO2, TARBP2, TASOR, TASOR2, TBCEL, TBL1XR1, TCEA3, TCF3, TCP11L2, TDRD7, TEDC1, TLK2, TM2D1, TMBIM6, TMEM107, TMEM14B, TMEM218, TNFRSF25, TNPO2, TOM1L2, TOMM34, TOMM40L, TOP3B, TPCN1, TREX2, TRIM41, TRIM59, TRMT2B, TRNT1, TSLIG1, TTC21B, TTC3, TTI1, TUG1, TULP3, U2AF1L4, UBE3A, UBFD1, UIMC1, UNC5CL, VDR, VPS13B, VPS29, VPS8, WASHC4, WBP1, WDR27, WDR47, WDR59, WHR1, XIAP, XRRA1, ZBTB17, ZC3H4, ZFAND4, ZFYVE1, ZFYVE16, ZHX1, ZKSCAN3, ZMYM5, ZMYND8, ZNF100, ZNF17, ZNF180, ZNF182, ZNF195, ZNF211, ZNF280D, ZNF384, ZNF417, ZNF586, ZNF611, ZNF619, ZNF664, ZNF692, ZNF707, ZNF71, ZNF789, ZNF808, ZNF81, ZNF862, ZNF92, ZSCAN32, ZSCAN9
Column: Table3.XLS-SE-geneSymbol
Caption: Click here for additional data file

Paper: PMC8685457
